Paper: PMC8376913
Source: Rummagene, which extracts columns of genes from supplementary tables. Genes are given as human symbols even where the study used another organism, and not in the table's order.

Column: 41598_2021_95723_MOESM1_ESM.odt-Table4-Symbol
Caption: A mouse lymphangioma model was produced according to Mancardi et al.3**1**  Supplementary Information
Genes (19): MMP8, FLT3, FGF2, MMP12, MMP14, MRC1, MERTK, MMP9, MYH7, NRP2, ARG1, IL10, MMP2, FLT4, HPRT1, NLRP3, CCR2, PMP22, CD163
